Paper: PMC10557057
Source: Rummagene, which extracts columns of genes from supplementary tables. Genes are given as human symbols even where the study used another organism, and not in the table's order.

Column: v1.xml-Table_3-Organoid_upstream_regulator
Genes (12): IL4, WNT5A, AGT, CSF1, ANGPT2, IL5, IL3, MDK, IL2, ATP8A2, IL15, GDF2
